Paper: PMC5949367
Source: Rummagene, which extracts columns of genes from supplementary tables. Genes are given as human symbols even where the study used another organism, and not in the table's order.

Column: Table_1.DOCX-0-ABCC6
Caption: al., 2004 and genes from DNA repair pathways (from KEGG and Putnam et al., 20**1**)  Click here for additional data file
Genes (102): ABI1, ABL1, ABL2, ABR, ACSL3, ACSL6, ACTR8, AFF1, AFF3, AFF4, AIP, AKAP9, AKT1, AKT2, AKT3, ALDH2, ALK, APC, APEX1, APEX2, APLF, APTX, AR, ARHGAP26, ARHGEF12, ARID1A, ARID1B, ARID2, ARID3A, ARID3B, ARID4A, ARID4B, ARID5A, ARID5B, ARNT, ASPSCR1, ASXL1, ATAD2, ATAD5, ATF1, ATIC, ATM, ATR, ATRIP, ATRX, AURKA, AXIN2, BAP1, BARD1, BCL10, BCL11A, BCL11B, BCL2, BCL3, BCL6, BCL7A, BCL9, BCOR, BCR, BIRC3, BLID, BLM, BMPR1A, BRAF, BRCA1, BRCA2, BRD3, BRD4, BRIP1, BRSK1, BRSK2, BTG1, BUB1, BUB1B, BUB3, CAMKK1, CAMKK2, CANT1, CARD11, CARS1, CASR, CBFA2T3, CBFB, CBL, CBLB, CBLC, CCDC6, CCNB1, CCNB1IP1, CCNB2, CCND1, CCND2, CCND3, CCNE1, CCNH, CCNT1, CCNT2, ERCC5, FAAP100, FAAP24, KNL1, NUTM1

Column: Table_1.DOCX-0-CD274
Caption: al., 2004 and genes from DNA repair pathways (from KEGG and Putnam et al., 20**1**)  Click here for additional data file
Genes (103): ACKR3, CD74, CD79A, CD79B, CDC20, CDC20B, CDC73, CDH1, CDH11, CDH6, CDK12, CDK2AP2, CDK4, CDK6, CDK7, CDK8, CDKN1A, CDKN1B, CDKN1C, CDKN2A, CDKN2B, CDKN2C, CDKN2D, CDX2, CEBPA, CEP57, CETN2, CHAF1A, CHAF1B, CHCHD7, CHD5, CHD6, CHEK1, CHEK2, CHIC2, CHN1, CHTF18, CIC, CIITA, CLP1, CLSPN, CLTC, CLTCL1, CNBP, CNTRL, COL1A1, COX6C, CREB1, CREB3L1, CREB3L2, CREBBP, CRKL, CRLF2, CRTC1, CRTC3, CRY1, CSF1R, CSNK2B, CSTF2T, CTNNB1, CUL3, CUL4A, CUL4B, CYLD, CYP1B1, DAXX, DCLRE1C, DDB1, DDB2, DDIT3, DDX10, DDX11, DDX5, DDX6, DEK, DHX58, DICER1, DIS3L2, DNA2, DNAJA4, DNMT3A, DNTT, DSCC1, DUX4, EBF1, EGFR, EIF4A2, ELAC2, ELF4, ELK4, ELL, ELN, EME1, EME2, EML4, ENG, EP300, EPCAM, EPHA10, EPHA3, EPHA5, EPHA6, RIGI

Column: Table_1.DOCX-0-EPHB6
Caption: al., 2004 and genes from DNA repair pathways (from KEGG and Putnam et al., 20**1**)  Click here for additional data file
Genes (103): AMER1, CEP43, EPS15, ERBB2, ERBB3, ERBB4, ERC1, ERCC1, ERCC2, ERCC3, ERCC4, ERCC5, ERCC6, ERCC8, ERG, ETV1, ETV4, ETV5, ETV6, EWSR1, EXO1, EXT1, EXT2, EZH2, FAN1, FANCA, FANCB, FANCC, FANCD2, FANCE, FANCF, FANCG, FANCI, FANCL, FANCM, FAS, FBH1, FBXO11, FBXW7, FCGR2B, FCRL4, FEN1, FEV, FGF23, FGFR1, FGFR2, FGFR3, FGFR4, FH, FHIT, FHL1, FIP1L1, FKBP1B, FKBP9, FLCN, FLI1, FLT1, FLT3, FLT4, FNBP1, FOLR1, FOXC1, FOXL2, FOXO1, FOXO3, FOXO4, FOXP1, FSTL3, FUBP1, FUS, FZR1, GALNT12, GALNT3, GAS7, GATA1, GATA2, GATA3, GEN1, GLMN, GMPS, GNA11, GNAQ, GNAS, GOLGA5, GOPC, GPC3, GPHN, GREM1, GSTM1, GTF2H1, GTF2H2, GTF2H2C, GTF2H2C_2, GTF2H3, GTF2H4, GTF2H5, GUCY1A2, H2AJ, HDAC3, HDAC8, NUTM2A, NUTM2B, TENT5C

Column: Table_1.DOCX-0-HECW1
Caption: al., 2004 and genes from DNA repair pathways (from KEGG and Putnam et al., 20**1**)  Click here for additional data file
Genes (101): H2AC4, H2AC6, H4C9, HELQ, HERPUD1, HES1, HEY1, HIP1, HLF, HLTF, HMGA1, HMGA2, HMGB1, HNF1A, HNRNPA2B1, HOOK3, HOXA11, HOXA13, HOXA9, HOXB13, HOXC11, HOXC13, HOXD11, HOXD13, HRAS, HSD17B3, HSD3B2, HSP90AA1, HSP90AB1, HSPA14, HUS1, HUS1B, IDH1, IDH2, IFIH1, IGF1R, IGHMBP2, IKBKE, IKZF1, IL2, IL21R, IL6ST, IL7R, IRF4, ITK, JAK1, JAK2, JAK3, JAZF1, JUN, KAT6A, KAT6B, KDM5A, KDM5C, KDM6A, KDR, KDSR, KEAP1, KIAA1549, KIF1B, KIT, KL, KLF6, KLK2, KRAS, KRT17, KTN1, LASP1, LCK, LCP1, LHFPL6, LIFR, LIG1, LIG3, LIG4, LMO1, LMO2, LPP, LRP5, LTBP2, LTBP3, LYL1, MAD2L1BP, MAD2L2, MAF, MAFB, MALT1, MAML2, MAP2K1, MAP2K2, MAP2K4, MAP3K1, MAP3K8, MAX, MBD4, MC1R, MCL1, MCM2, MCM3, MCM3AP, MCM4

Column: Table_1.DOCX-0-MCM5
Caption: al., 2004 and genes from DNA repair pathways (from KEGG and Putnam et al., 20**1**)  Click here for additional data file
Genes (101): AFDN, CMC4, KMT2A, KMT2C, MCM6, MCM7, MDC1, MDM2, MDM4, MECOM, MED12, MEN1, MET, MITF, MLF1, MLH1, MLH3, MLLT1, MLLT10, MLLT11, MLLT3, MLLT6, MMS19, MN1, MNAT1, MNX1, MPG, MPL, MRE11, MRTFA, MSH2, MSH3, MSH6, MSI2, MSN, MTCP1, MTOR, MTUS2, MUC1, MUS81, MUTYH, MYB, MYC, MYCL, MYCN, MYD88, MYH11, MYH9, MYOC, NACA, NBN, NCKIPSD, NCOA1, NCOA2, NCOA4, NDRG1, NEIL1, NEIL2, NEIL3, NF1, NF2, NFE2L2, NFIB, NFKB2, NHEJ1, NIN, NKX2-1, NONO, NOTCH1, NOTCH2, NOTCH3, NOTCH4, NPM1, NPRL3, NR4A3, NRAS, NSD1, NTHL1, NTRK1, NTRK2, NTRK3, NUMA1, NUP107, NUP133, NUP153, NUP214, NUP98, OGG1, OLIG2, OMD, OPTN, P2RY8, PAFAH1B2, PAK5, PALB2, PALLD, PARP1, PARP2, PARP3, PARP4, PATZ1

Column: Table_1.DOCX-0-PAX2
Caption: al., 2004 and genes from DNA repair pathways (from KEGG and Putnam et al., 20**1**)  Click here for additional data file
Genes (103): PAX3, PAX5, PAX6, PAX7, PAX8, PBRM1, PBX1, PCM1, PCNA, PCSK7, PDCD1LG2, PDE4DIP, PDGFB, PDGFRA, PDGFRB, PDPK1, PER1, PHF6, PHOX2B, PIAS1, PIAS3, PIAS4, PICALM, PIF1, PIK3CA, PIK3R1, PIM1, PLAG1, PLK1, PML, PMS1, PMS2, POLA1, POLA2, POLB, POLD1, POLD2, POLD3, POLD4, POLE, POLE2, POLE3, POLE4, POLG, POLH, POLI, POLK, POLL, POLM, POLN, POLQ, POU2AF1, POU5F1, PPARG, PPP2R1A, PPP2R5A, PPP2R5C, PPP2R5D, PRCC, PRDM1, PRDM16, PRDX3, PRDX4, PRDX5, PRF1, PRIM1, PRIM2, PRKAR1A, PRKD1, PRKD2, PRKD3, PRKDC, PRRC2A, PRRC2C, PRRX1, PSIP1, PSMD4, PTCH1, PTEN, PTK2, PTK2B, PTPN11, PTPRD, RABEP1, RAD1, RAD17, RAD18, RAD23A, RAD23B, RAD50, RAD51, RAD51B, RAD51C, RAD51D, RAD52, RAD54B, RAD54L, RAD9A, RAD9B, RAF1, RALGDS, RANBP17, RAP1GDS1

Column: Table_1.DOCX-0-RARA
Caption: al., 2004 and genes from DNA repair pathways (from KEGG and Putnam et al., 20**1**)  Click here for additional data file
Genes (102): RB1, RBBP4, RBBP7, RBBP8, RBM15, RBX1, RDM1, RECQL, RECQL4, RECQL5, REL, RET, REV1, REV3L, RFC1, RFC2, RFC3, RFC4, RFC5, RHBDF2, RHOH, RICTOR, RIF1, RMI1, RMI2, RMND5A, RNASEH1, RNASEH2A, RNASEH2B, RNASEH2C, RNASEL, RNF168, RNF8, ROS1, RPA1, RPA2, RPA3, RPA4, RPL22, RPN1, RPTOR, RRM1, RUNX1, RUNX1T1, SARDH, SBDS, SDHA, SDHAF2, SDHB, SDHC, SDHD, SEPTIN5, SEPTIN6, SEPTIN9, SET, SETD2, SETDB1, SF3B1, SF3B2, SFPQ, SH3GL1, SHPRH, SIRT1, SIRT5, SLC25A39, SLC45A3, SLX1A, SLX1B, SLX4, SMAD2, SMAD3, SMAD4, SMARCA4, SMARCA5, SMARCB1, SMARCE1, SMC6, SMG5, SMG6, SMG7, SMO, SMUG1, SNX29, SOCS1, SOX2, SPECC1, SPEN, SPRED1, SRC, SRD5A2, SRGAP3, SRSF2, SRSF3, SS18, SS18L1, SSBP1, SSX1, SSX2, SSX4, STAT3, STIL, STK11

Column: Table_1.DOCX-0-STRA13
Caption: al., 2004 and genes from DNA repair pathways (from KEGG and Putnam et al., 20**1**)  Click here for additional data file
Genes (100): CDC50B, NSD2, NSD3, STX11, STXBP2, SUFU, SUPT3H, SUZ12, SYK, TAF15, TAL1, TAL2, TCEA1, TCEA2, TCF12, TCF3, TCF4, TCF7L2, TCL1A, TDG, TELO2, TERT, TET1, TET2, TFE3, TFEB, TFG, TFPT, TFRC, TGFBR1, TGFBR2, THRAP3, TIMELESS, TIPIN, TLX1, TLX3, TMEM127, TMPRSS2, TNFAIP3, TNFRSF14, TNFRSF17, TOP1, TOP2A, TOP3A, TOP3B, TOPBP1, TP53, TP53BP1, TPM3, TPM4, TPR, TRIM24, TRIM27, TRIM33, TRIP11, TSC1, TSC2, TSHR, TTL, TYK2, U2AF1, UBE2NL, UBE2T, UBR1, UBR2, UNC13D, UNG, USP1, USP6, UTY, VHL, VPS53, VTI1A, WAPL, WAS, WDHD1, WDR36, WDR48, WDR73, WIF1, WRN, WT1, XAB2, XPA, XPC, XPO1, XRCC1, XRCC2, XRCC3, XRCC4, XRCC5, XRCC6, YWHAE, ZBTB16, ZMYM2, ZNF331, ZNF384, ZNF521, ZNF668, ZRSR2

Column: Table_1.DOCX-1-Gene
Caption: al., 2004 and genes from DNA repair pathways (from KEGG and Putnam et al., 20**1**)  Click here for additional data file
Genes (200): A4GNT, ABCA10, ABCA4, AFDN, AKAP9, ANGPTL3, ANKRD2, ANKRD35, AOPEP, APC, APOA5, ARHGAP26, ARHGAP8, ARHGEF12, ATM, ATP12A, ATRX, BAALC, BCO2, BDH1, BMPR1A, BRCA1, BRI3, C20orf96, CAPN9, CCDC121, CCDC27, CD72, CDC20B, CDH26, CDHR5, CETP, CFAP91, CFHR2, CFHR5, CHIT1, CIB3, COX6C, CRTC3, CRYGA, CRYZ, CSMD1, DCLRE1C, DDI2, DDX10, DDX11, DMKN, DNAH1, DNAH5, DNAH7, DPP7, EFCAB5, EP300, ERBB2, ERCC1, EWSR1, EXT2, FAM20A, FASTKD4, FCHSD1, FSCN3, GALNT3, GCKR, GCNT2, GJB4, GPR179, GSTM4, HERC1, HEY1, HK3, HOXD13, HRNR, IFIH1, IGSF22, IL33, IL4, IL40, IL7R, ITIH3, KDR, KIF24, KL, KNL1, KRT76, KRT83, KRTAP24-1, KTN1, LAMB4, LBP, LCN10, LCP1, LDAF1, LIPM, LPP, LRRC39, LTBP2, LTK, MAB21L3, MALSU1, MALT1, MAMDC4, MAP3K19, MAPK14, MC1R, MCM9, MET, MLH1, MLH3, MLLT1, MMP21, MMP8, MOGAT1, MRE11, MSH3, MST1R, MTNR1A, MYO1A, MYRIP, NCKIPSD, NCOA2, NIN, NOSTRIN, NOTCH2, NRG3, NUP153, NUP98, OCEL1, OSGEPL1, PARVG, PAX7, PCM1, PDE4DIP, PDGFRB, PICALM, PKD2L1, PLEKHH1, POGLUT3, POLA1, POLE2, PON3, PRDM16, PROSER3, PTPN22, PTPRD, PTPRT, PUS7L, PXDNL, PZP, RAD1, RAD51B, RAD51C, RAD54L, RAF1, RB1, REV3L, RGS11, RINT1, RMND5A, ROS1, RP1L1, RPE, RPTOR, SAXO1, SDHAF2, SH2D2A, SLC22A16, SLC25A39, SLC25A41, SLC2A8, SLC4A1AP, SLX4, SOS1, SPEN, SPMIP4, SPTBN5, SRD5A2, SSX1, STX11, TAS1R1, TAS2R10, TCTN2, TET2, TEX15, TICAM2, TMPRSS11E, TNFRSF10C, TSC2, TSGA10, TTC33, WDHD1, WRN, XPC, XPNPEP1, XRCC4, ZC3H13, ZNF117, ZNF124, ZNF25, ZNF530, ZNF558

Column: fgene-09-00161.nxml--Gene
Caption: this cohort, we detected 16 variants in 12 of the 23 candidate genes (Table **4**)  Variants detected in 12 candidate genes at the discovery cohort and at an independent cohortGeneNOTCH2DNAH7RAF1MST1RLAMB4NINSLX4ERCC1SLC22A16PTPRDARHGEF12ERBB2
Genes (5): ATM, BARD1, BRCA1, RAD51B, RINT1

Column: fgene-09-00161.nxml--Unnamed_2
Genes (16): ARHGEF12, BRCA1, ERBB2, IL33, KNL1, MAB21L3, MET, NCKIPSD, PCM1, PDGFRB, POLA1, PRDM16, PTPRD, ROS1, SLC22A16, WDHD1

Column: fgene-09-00161.nxml--Other_studies
Genes (12): CAPN9, DDX10, DNAH7, KRT76, LAMB4, MSH3, MST1R, NIN, NOTCH2, PZP, ROS1, SLX4

Column: fgene-09-00161.nxml--42_patients_validation_cohort
Genes (12): ARHGEF12, DNAH7, ERBB2, ERCC1, LAMB4, MST1R, NIN, NOTCH2, PTPRD, RAF1, SLC22A16, SLX4
